Paper: PMC11496454
Source: Rummagene, which extracts columns of genes from supplementary tables. Genes are given as human symbols even where the study used another organism, and not in the table's order.

Column: 12672_2024_Article_1461.nxml-Table_1-Gene
Genes (5): CAMK4, CDC14A, IL2RA, MYOM2, TSPYL4
